Paper: PMC5595665
Gene lists read by software from the paper's tables and supplementary files (Rummagene). Names were converted to human gene symbols, whatever the organism studied; row order is not kept.

Column: v1.xml-Table_1-Unnamed_0
Genes (8): IL2 IL1B TNF IL17A IL6 IL10 IL1A IL4
